Gene lists read by software from the paper's tables and supplementary files (Rummagene). Names were converted to human gene symbols, whatever the organism studied; row order is not kept.

Genes (5): MYC TP53 RB1 AR PTEN
Column: 13073_2025_1445_MOESM2_ESM.pdf-29-biopsySite

Genes (20): APC ARID2 ALB ABL1 ARHGAP35 AKT1 ABCB1 ANK1 ACVR2A ARID1A AMER1 ACVR1B ARID1B ARID5B ACVR1 ALK AMBRA1 AFDN AR ARAF
Column: 13073_2025_1445_MOESM4_ESM.pdf-0-gene

Genes (24): CDH10 CCNE1 CDH1 CDK12 CCND1 CBFB CDK4 CARD11 CDK6 CD79A CDKN2C CBLB CASP8 CD79B CEBPA CACNA1D CASZ1 CDKN2A CCND2 CDKN1B CBL CDC73 CD58 CALR
Column: 13073_2025_1445_MOESM4_ESM.pdf-3-C21orf91

Genes (23): KCNJ5 JAK1 JMJD4 ITGA9 IRS2 JAK3 IL6ST KDM6A IL1RAPL1 IKZF1 IDH2 HOXC13 IMMP2L IGLL5 IL7R IDH1 IKBKB JAK2 KANSL1 HNRNPA2B1 KDM5C HRAS ITGAV
Column: 13073_2025_1445_MOESM4_ESM.pdf-9-HNF1A

Genes (30): LRP1B MAX MAP2K1 MAP3K21 KRT5 MACROD2 MECOM MDM2 LATS2 KLF4 MDM4 KMT2A KMT2B MAP2K4 MAP3K1 KDR KMT2C LZTR1 MAP2K7 MCL1 KRAS KMT2D LMBRD2 MEN1 MAP2K2 MED12 KIT LSAMP KLF5 MAP3K13
Column: 13073_2025_1445_MOESM4_ESM.pdf-10-KDM6A

Genes (26): SIX1 SIX2 RBM10 RPL5 SDHB SMAD2 RUNX1 SLCO1B1 SH2B3 RB1 RYR1 RNF43 SF3B1 RPL22 ROS1 SETD2 RASA1 RHOA SDHA SGCZ RXRA RPL10 RARG RET RPS6KA3 SETBP1
Column: 13073_2025_1445_MOESM4_ESM.pdf-19-RAD54L

Genes (27): STAT3 SMO SMARCA1 TBX3 TBL1XR1 SRC SUFU SMARCA4 SPTAN1 SMAD3 STAG2 SPRED1 SMARCD1 SPOP TENM1 TCF12 SMAD2 SMC3 SMARCB1 STK11 SPEN SOX9 SOCS1 STS STAT5B SMAD4 TCF7L2
Column: 13073_2025_1445_MOESM4_ESM.pdf-20-SMAD2

Genes (15): ZFP36L2 ZNF521 ZBTB20 ZFP36L1 ZMIZ1 ZNF703 ZFX ZNF217 ZBTB7B ZNF750 ZFHX3 ZBTB10 ZRSR2 ZNRF3 ZMYM3
Column: 13073_2025_1445_MOESM4_ESM.pdf-26-XRCC1

Paper: PMC11927350
